Paper: PMC5365245
Source: Rummagene, which extracts columns of genes from supplementary tables. Genes are given as human symbols even where the study used another organism, and not in the table's order.

Column: mmc1.docx-0-
Caption: these cells were collected and analysed for Th1/Th2/Th17 cytokines by CBA, as represented in **Supplementary data, Table 1**  Cytokine profiling of "activated" and "freshly isolated" γδ T cells
Genes (5): IL10 IL17A IL2 IL4 IL6
